Paper: PMC7452549
Gene lists read by software from the paper's tables and supplementary files (Rummagene). Names were converted to human gene symbols, whatever the organism studied; row order is not kept.

Column: mmc1.docx-0-Gene_Name
Caption: Multimedia component 1
Genes (10): AGAP3, ANGPTL2, CITED2, GAPDH, ID1, SLC67A1, SMAD1, SMAD5, SMAD6, TXNIP
